Paper: PMC9839724
Gene lists read by software from the paper's tables and supplementary files (Rummagene). Names were converted to human gene symbols, whatever the organism studied; row order is not kept.

Column: 41467_2023_Article_35795.nxml--Substrate
Caption: There are erasers that can antagonize writer functions for generating PTM-degron marks. Among them, LSD**1**  List of methyl-activated and -inactivated degron with corresponding writer and eraserSETD7SET7Ezh2G9aPRMT6PRMT5CARM1PRMT1
Genes (7): DNMT1 NCOA3 PRMT6 FOXO3 E2F1 FOXO1 KLF4

Column: 41467_2023_Article_35795.nxml--Methyl-transferase_Writer
Genes (5): PRMT1 PRMT5 PRMT6 SETD7 CARM1
